Paper: PMC8065453
Gene lists read by software from the paper's tables and supplementary files (Rummagene). Names were converted to human gene symbols, whatever the organism studied; row order is not kept.

Column: diagnostics-11-00600.nxml--Protein
Caption: was used for generating the predictions. The values for each mutation are recorded in **Table 1**  Characteristics of genes and proteins with point mutations relevant to B and T cell malignanciesMBSBRAFRHOAIRF8MYD88IDH2DNMT3AKRASNRASSF3B1ID3EZH2
Genes (12): BRAF, SF3B1, EZH2, IRF8, RHOA, ID3, MYD88, KRAS, DNMT3A, PPP1R12A, NRAS, IDH2
